Gene lists read by software from the paper's tables and supplementary files (Rummagene). Names were converted to human gene symbols, whatever the organism studied; row order is not kept.

Genes (35): BAX, C1QA, C1QB, C1QC, C5, C6, C7, C8A, C8B, C8G, C9, CASP12, CCL5, EGR1, ELK1, FYN, HSPA1A, HSPA5, IL1A, IL1B, IL6, LAMC1, MAP2K1, MAP2K2, MAPK1, MAPK3, NCAM1, NCAM2, NOTCH1, PRKACA, PRKACB, PRKACG, PRNP, SOD1, STIP1
Column: brainsci-10-00200-s001.xlsx-Prion_diseases_pathway-ID
Caption: Click here for additional data file

Genes (10): AKT3, ATXN1, BHLHE40, GNB1, MACF1, MAPK1, PPIB, RAB1A, YWHAB, YWHAZ
Column: brainsci-10-00200.nxml--Gene
Caption: q-value = 0.0186. ATXN1 was the most connected gene to FYN (edge score 0.705) (**Table 4**)  Top 10 ranking ASD genes interacting with brain DEGs belonging to the “prion diseases” pathwayATXN1GNB1AKT3YWHABYWHAZRAB1AMACF1PPIBBHLHE40MAPK1

Paper: PMC7226514
